Source: Rummagene, which extracts columns of genes from supplementary tables. Genes are given as human symbols even where the study used another organism, and not in the table's order.

Genes (93): ACP3, ADCK5, ADH5, ARL6IP5, ARMCX1, AZGP1, BRI3BP, CALM1, CCN2, CCNA2, CDC20, CDC42EP3, CDC42EP5, CDCA3, CDCA5, CDR2L, CDT1, CELSR3, CENPF, CHTF18, CNN1, COX7A1, CYTH3, DES, DUSP1, E2F2, ESRRA, FOXD1, GLIPR2, GPC2, GPD1L, HAGHL, KCNMB1, KCTD13, KCTD9, KIF20A, KIFC2, LIME1, LMNB2, MAMDC4, MEX3A, MFAP1, MMP11, MT1F, MYL6, MYL9, NEFH, NR2C2AP, OIP5, PAK1IP1, PARM1, PARVA, PCP4, PDIA2, PLOD3, POLR2H, PPP1R14B, PPP1R16A, PTGDS, PTTG1, PUS7, RDH11, RHPN1, RPL3, SAC3D1, SCRIB, SLC1A5, SLC26A6, SNAI2, SNAPC4, SOCS2, SOX4, STX10, STX12, SYNM, TACC3, TAGLN, TIGD5, TK1, TMEM158, TPM2, TPX2, TROAP, TSEN54, TSPAN6, TSPYL1, UBE2T, UCN, WDR4, WDR90, XPO6, ZDHHC11, ZNF532
Column: Data_Sheet_1.docx-2-symbol
Caption: GSE3325, GSE35988, GSE70768, and GSE80609 were selected for further analysis after a MetaQC analysis (**Supplementary Table S1**)  Click here for additional data file

Paper: PMC6664029
